Paper: PMC4759739
Gene lists read by software from the paper's tables and supplementary files (Rummagene). Names were converted to human gene symbols, whatever the organism studied; row order is not kept.

Column: 13069_2016_Article_39.nxml--Gene_symbol
Caption: The transcriptomic changes within wild-type (JS**1**)  Verification of gene expression changes by RT-qPCRGene ChipSP1STAT3JunFasFGF7BDNFVEGFD (FIGF)IGF1PTNPDGFαIGFBP3Col IFN1TIMP2TIMP3MMP2IL6CXCR7CXCL11CXCL12CASP2DLK1AKT3GNG2MDM2Wnt5a
Genes (20): ACKR3 AKT3 BDNF CASP2 CXCL11 CXCL12 DLK1 FGF7 FN1 GNG2 IGF1 IGFBP3 IL6 MDM2 MMP2 PTN SP1 STAT3 TIMP2 TIMP3
